Gene lists read by software from the paper's tables and supplementary files (Rummagene). Names were converted to human gene symbols, whatever the organism studied; row order is not kept.

Genes (22): ACTB, ARID1A, ARID1B, ARID2, BCL11A, BCL11B, BCL7A, BCL7B, BRD7, BRD9, DPF1, DPF2, DPF3, PBRM1, PHF10, SMARCA2, SMARCA4, SMARCC1, SMARCC2, SMARCD1, SMARCD2, SMARCD3
Column: EMS83287-supplement-Supplementary_Table_1.xlsx-cell_lines-gene
Caption: 1a. The knock-outs were validated on the genetic level by mapping the mutation site (**Supplementary Table 1**)

Genes (29): ACTB, ACTL6A, ACTL6B, ARID1A, ARID1B, ARID2, BCL11A, BCL11B, BCL7A, BCL7B, BCL7C, BRD7, BRD9, DPF1, DPF2, DPF3, PBRM1, PHF10, SMARCA2, SMARCA4, SMARCB1, SMARCC1, SMARCC2, SMARCD1, SMARCD2, SMARCD3, SMARCE1, SS18, SS18L1
Column: EMS83287-supplement-Supplementary_Table_1.xlsx-siRNAs-Gene_Symbol
Caption: 1a. The knock-outs were validated on the genetic level by mapping the mutation site (**Supplementary Table 1**)

Genes (6): ACTB, ARID2, SMARCA2, SMARCA4, SMARCC1, SMARCC2
Column: EMS83287-supplement-Supplementary_Table_1.xlsx-gRNA-target
Caption: 1a. The knock-outs were validated on the genetic level by mapping the mutation site (**Supplementary Table 1**)

Genes (26): ACTB, ACTL6A, ACTL6B, ARID1A, ARID1B, ARID2, BCL11A, BCL7C, BRD4, BRD7, BRD9, CTCF, DPF2, PBRM1, PHF10, RCC1, SMARCA2, SMARCA4, SMARCB1, SMARCC1, SMARCC2, SMARCD1, SMARCD2, SMARCD3, SMARCE1, SS18
Column: EMS83287-supplement-Supplementary_Table_1.xlsx-antibodies-target
Caption: 1a. The knock-outs were validated on the genetic level by mapping the mutation site (**Supplementary Table 1**)

Genes (19): ARID1B, ARID2, BCL11A, BCL11B, BCL7A, BCL7B, BRD7, BRD9, DPF1, DPF2, DPF3, PBRM1, PHF10, SMARCA2, SMARCC1, SMARCC2, SMARCD1, SMARCD2, SMARCD3
Column: EMS83287-supplement-Supplementary_Table_5.xlsx-20171120_inclOutliers_inclHits-CellLine
Caption: clones with these siRNA pools and measured viability following 5 days in cell culture (**Supplementary Table 5**)

Paper: PMC6952272
